Paper: PMC10844831
Gene lists read by software from the paper's tables and supplementary files (Rummagene). Names were converted to human gene symbols, whatever the organism studied; row order is not kept.

Column: mmc2.xlsx-fre_mut_final_outM3Like-Gene
Genes (1568): GALNT18 KDM3B TDRD10 MMP25 MGAT3 TJP1 PADI2 FRMPD3 ATP10B PTPN11 SUSD5 ALG6 ZSCAN5A STC2 HIVEP2 TPH1 HERC1 NCAPG SLC5A4 YEATS2 ACP4 PCDHB3 KCNE3 TCL1A STRN LIAS PPL LRRC15 ARHGEF10L CADM3 CD74 ABCA10 FCRL1 SPICE1 NHLRC2 GDPD4 SHISA7 CACNA1B DNAH11 HDGF MYF6 ZMYND10 CFHR2 OTUD6A POC1A PCDH10 BMS1 ZNF724 TUBA3C RAB17 COX10 UGT1A9 HSPG2 TTN GPRIN2 SPDYA CCDC60 PCDHGA10 THOC5 DDR2 IGSF5 RUNX1 SLC2A9 MED21 CHRNB2 NELL1 APOB HUNK DCT SLC4A4 IGSF21 ASXL3 GPR88 NEK10 PCDH11X SF3B1 HYDIN GLIS3 TMPRSS13 PLIN1 UNC5B BCO1 HPS5 NUGGC ZBTB7B OR4B1 FREM2 MORC4 EGLN2 RHNO1 CRIPTO CYP4F12 LRIT1 ANK2 NAALADL2 ABI3BP VARS1 IFT56 ANKRD24 DAZAP2 ALMS1 MFSD6 EVC2 WEE2 SLC16A14 G3BP1 LDLRAD3 TBC1D32 RSRC2 SLC16A4 SERPINA12 MSH6 EZR TCEAL1 WDR87 CCDC186 NTRK3 SMC1A ASXL2 TRNT1 ACTR3B DBX2 FPR1 VWCE RTN4RL1 ZNF721 TOX3 EHHADH CYP2F1 KMT2C CTSG ZRANB1 KRT77 ZNF599 TSNARE1 SPINK5 PAK5 MYH6 WDR35 THOC2 BCHE UNC79 PCDHGC4 E2F8 UBE2R2 C9orf78 MEX3C SI PC ATP11B PNPLA7 ZNF638 CTNNA3 LRP8 NKIRAS2 PA2G4 ZSCAN21 PNMA3 HSD17B2 TRIP4 DIAPH2 MLLT1 COL22A1 OR1C1 HCLS1 ZFC3H1 SPHKAP EPAS1 TEX15 LRRC40 RELN GYG2 TNFRSF11A SCAF1 SCTR NAE1 DOCK1 PLA2G4D MAU2 NCKAP1 TSHZ3 MAMLD1 INPP5D MGAT4C B3GALT5 BRPF1 KCNK13 TACC2 NRCAM PTPRN SUV39H1 GUCY2D MAP2 POLR3B CHDH DUSP1 HAUS7 SCUBE2 LRRC43 KCNH2 MPI MTCL3 GATAD2B MAX EPHA7 DEUP1 EDC4 HEATR3 BMP5 TMPRSS15 TCEAL6 PGM3 IMMP2L KCNA5 MUC17 GINM1 ZNF875 ZNF630 FAM47B AKNAD1 ODF1 MXRA5 CENPN GZMB AKT1 RTF1 HCFC1 VWA3B NUMA1 AHRR AGBL1 DST ART4 FAM90A1 MDM2 DAGLB ABCD1 CAMK4 OR52E8 SV2A SCRIB KCNA4 PTPRJ AFF2 RBMX LEO1 KNL1 FGL2 STT3B FBN1 IKZF3 PP2D1 GRM4 PDCL3 MTUS2 USP24 CTNNAL1 ORAI1 KPRP FMN1 NALF1 EFCAB6 LRP4 ACTA2 CSMD1 THADA IKZF1 SPEG CHST6 HAO1 GPR162 ARHGEF2 SLC4A3 HSD3B1 PRPH HNF4A CYP4A22 HJURP CEBPA NDNF TET2 RBMS1 H3-4 ADGRV1 ST8SIA4 KRTAP10-8 EPHA2 TRIM32 LRIG3 CLCN1 IQCN FAT1 TSPAN2 IFI44 IL12RB1 NCOA3 CNTN5 MAP3K9 CBX7 GRK2 MRPS10 KIAA1210 TTI1 KIF26A THRB SLC26A3 PCDH19 EPB41L3 FZD1 PLEKHH1 VCAN TASOR2 POLDIP3 ZNF282 ZSCAN1 PAX3 SLFNL1 NMUR2 MEGF8 BABAM1 GNAI2 WAPL DYSF PDCD2L WNK1 LRIF1 RHBDL3 TENM2 RGS8 COL12A1 SLC45A2 GRM8 CDH16 RGL1 ATP11C ALDH1A3 SPAM1 KDM1A SLC18A1 CFP WNK3 RPS3A PLCH2 NRF1 NID2 SPARC BCLAF1 MAPK13 UGT1A8 EYA4 CACNG1 LRCH3 MAPK9 RAB15 ADCY6 FFAR1 IL18R1 ACTBL2 TROAP ATM IDH2 HECTD1 PCDHB9 SPATA21 OR2T10 NCCRP1 ARHGEF6 PTGR3 BMP10 TMPRSS5 NRXN1 FAM193A SLC1A1 IPO7 DNHD1 SULT1B1 IMPG2 ISLR GPM6A VARS2 AGBL2 MYO16 ADGRB1 C3 ATP6V0E1 RIBC2 XIRP2 CCND3 CTCF OR4C6 DIAPH1 KCNQ2 CACNG4 TRIM24 CILP2 ZNF292 ANKRD26 CAMKMT MYB POSTN ZNF254 MYT1 TLR4 ATOSA FAM171A1 CSF3R HSD17B1 GRIK4 DUSP26 SLC12A3 PRICKLE2 KLHL36 ETFRF1 NTSR2 SERPINA9 OR2M3 OR6B2 MED14 NYX SYNPO2 TLL2 NCR1 ARID2 THSD4 MYBPHL TMEM169 SBNO1 SCARA3 CYP2A6 EPHA8 SH3TC2 DOCK5 LAMA3 ATG16L1 ZNF518B CCBE1 SUGCT FOXP1 WT1 WDR64 COL27A1 LGTN CYLC1 PRF1 NEB SCARA5 RCAN1 MYC SPATA31E1 FAM53B POLE KLK7 ZIC4 PRAMEF11 OR11H12 DOCK2 SPRR4 NLRP12 ADGRA3 TBC1D2 MYOM3 DPP3 VPS26B ATP2B3 ELFN2 HMCN1 ADCY10 FBN2 UBE3B PRUNE2 SMCHD1 GSTK1 IL36R TRPM4 SLC1A6 CACNA1E PUF60 CAMSAP1 LRFN3 EPHA10 OTOP2 CENPF CHD6 INTS13 CELSR3 SYT4 RHBDF2 PRSS35 DIO2 DIPK1A ZFP42 ASPNAT TM6SF1 CCL11 KRTAP24-1 CHRFAM7A USP34 SETD2 TPO DNMT3A ATG14 GABRB1 CHD4 PRDM9 ARHGAP35 RFX3 SLC7A13 ACOXL CALHM5 BTBD16 LRRTM2 BAGE KDM6A KLHDC7A DNMT3B ZNF99 BUB1 PLPPR4 PRR13 ARF1 ENPEP KCND3 KIAA1217 CACNG2 CUL4B RNF213 CYP2A13 EGFLAM TLCD3B CDC42 C2CD4C POLE2 GABRA4 SYTL5 EPGN JAK3 DYRK4 ABCF3 PAPPA2 DUOXA2 DAXX FANCC NME9 ZBTB42 OR4C15 STX3 CDKN1B BRCC3 SSC4D SORBS2 RUFY1 OLFML3 KDM8 TRIM48 ILRUN EPHA3 DCAF6 STRIP2 SMARCC2 KLRG2 MAPKBP1 BICRAL ACTL7A RUBCNL STAG1 IDE MAGEL2 SLC25A35 MUC16 RIPPLY1 ATP2A1 ZNF524 ITGB5 RIN2 KHDRBS3 COPS2 CCDC33 G6PC1 SIGLEC1 SYPL2 FANCM COL25A1 FADS3 DSP SETBP1 DDX1 ELF4 NSD3 NOMO2 ATP2B2 BACH1 NEDD9 GJA4 POPDC3 PCDHB11 NADK PTPRD PTRH1 IRX1 LRRC4 ZNF462 RAD21 PKD1L2 C7 GOLM2 RTL9 TSPYL5 HNRNPK ZNF260 NMNAT2 CACNA2D3 PHLDB3 OR5AR1 DMRT3 PARP3 PCNX3 ANG ZPBP GABRG2 HELZ NANOS2 ZNF133 RFC3 ITFG2 LHCGR TBC1D8B RPL9 KAT2B ACAN RFC1 IKZF4 ANKRD12 ODAD2 TRPM3 NAGPA NRAS TCEANC SYT17 MAGI3 GSTM3 ENPP1 SUDS3 SLC17A3 PLEKHG5 PCDHB6 FAT2 KCNT1 SLAMF7 GUCA2A SACS STK26 PPFIA3 SLTM TMCO4 SLC13A1 SPTBN5 CNGA4 KIF1C ARC KRAS GLRA1 CCDC136 GRIK2 VCF2 UQCC1 DYNC1H1 JMJD1C SH3BP4 ADAM19 CD70 SUMO2 CNTNAP4 AQP5 FAT3 NPM1 SEPTIN14 RIN1 PRX ANO7 SMC3 ETV6 HCK DCTN1 STK39 XIRP1 LAMC1 CKAP4 DCLK1 OR2AG1 PRSS12 MYO1F CFAP44 COL5A3 CYP26A1 AOC1 GPR101 PLEKHG6 CUX2 SGCA MRS2 PRAMEF2 LTA4H ADAMTSL1 PHIP PCDHA8 OR52D1 EPHA5 ZNF37A KAT6B CD3G GABRR1 DLEC1 RP1L1 KCNJ15 DNAH9 PCDHA6 ARHGAP18 TJAP1 HERC2 TCERG1L RERE STK32A ITGA8 FBXL7 ETV3 ENC1 MYOC KIDINS220 WBP11 CLDN14 KCNA1 MSRB1 GEMIN4 PIP4P2 CD1E KANSL1L CLCN6 TMEM198 SLC27A6 FBXO11 NRXN3 ACTL9 VLDLR NECAB2 USP32 ARL3 ZNF616 PSME4 HDAC3 GRID1 TRPM8 GATA2 STRIP1 PLEC USP10 KLHL12 ARID1B BRMS1 RNASE9 DSCAM GANC JAK2 MYLK2 GJB3 OR7D4 USP9X DAOA PPP4C IQGAP3 SLC24A4 SPDEF DLD LRRIQ3 STEAP1 RAP1B TAS1R1 SEMA3A GPRC6A SALL1 FLG ESM1 GLIS1 TRABD2A ME1 CROCC SCARB1 TMTC4 PRKD1 PMPCB TPTE2 SPATS2L SKOR1 SRPX PTPRC SORL1 FAM135A RET HOXD1 CLTCL1 LRRN2 TONSL PRPF3 RPL27A PSD3 B3GLCT CRISPLD2 GNA15 CRB1 MCHR2 SLC9C1 LTBP3 PLA2G5 ITPRIPL1 NBAS ZNF827 PHACTR3 CIC CNTN6 SCN5A ZBTB33 APBA2 CNN3 SLC25A41 COL11A2 CRISPLD1 UBN2 ZNF648 FILIP1 DSCAML1 NIPSNAP1 COL8A2 ATF7IP AS3MT C9orf43 DMD GPATCH8 SYNGR4 WNK4 HDAC2 TGM5 BLTP1 MYO3A STK36 PDS5B ATP2C1 VIPR1 CUL1 DOP1B CLPX IDH1 SLC18A2 CNTNAP5 GPR183 TNR HCN1 KRTAP2-4 KIAA1549L FRYL H3C4 SLCO2A1 USB1 ZFHX4 NUBP2 TMEM214 SH2B3 NONO SERPINB4 REV1 SLU7 KLF15 PDGFRB BTBD8 IGSF9B NAV1 ZNF646 NLRC4 DNAJC1 PPP1R12A CIART SLC51A MAL SEMA4A MYCL ACVR2B EGFR CDK11B MICAL2 MLIP TCHH TGFBI TMEM47 FBXO30 DIS3 BSN DRD2 ADAMTS17 PTPRE RBKS EVA1A SLC6A20 KRT37 PLA2G2D FASTKD3 CFAP300 KLHDC3 SRRM1 LNX1 MICALL1 ADGRG7 FOXP4 TTC4 DBNL BAIAP2L1 ALPK3 ZNF473 DCSTAMP MEA1 CBFA2T3 CDON ZNF689 NALCN FAM47A CAMKV RASSF7 EIF2AK4 DHX34 SBSPON AK8 ECM2 SOX5 METTL3 BCAN GCM2 ADNP2 GRWD1 MRE11 CAND1 MYBPH ZXDB ADAMTS1 AKAP13 KCNJ6 RREB1 NUP93 BOD1L1 PDGFRA PDC CTNNA2 BBS12 EHD2 UBR3 UNC45B FGFR3 ZC3H8 GDPD5 SMARCA2 FKBP11 GALNT7 KDR TMEM268 ITGA10 RAB11FIP1 SERPINB12 CDH23 VPS13C ELMOD1 MTUS1 SLC39A5 CAPN11 TRO PLPP1 GLP1R STAG2 SEL1L2 MYH7B UBR5 GDF5 ANGPTL1 RALGAPA2 PCDH12 TLE6 LETMD1 HIVEP1 ATRNL1 SRSF2 DDX41 SIDT2 PDE6A SORCS2 OR13H1 ANK3 TTBK1 MED24 SHROOM2 ZNF460 LAMA5 SORCS3 TP73 AIM2 KLHL2 OR51S1 ADGRG4 NRAP CACNA2D4 ADAM12 TRPM2 SYNGAP1 AMOT FLT3 ARID1A OR2M2 DOT1L EPB41L5 MICAL3 CALR MEX3B SGMS2 PKHD1 TEK ARMC3 DUOX1 CADM2 IARS1 GRIK3 KCNMB3 TOP3B BECN1 MED12 KRT10 DGKI TCEAL3 SCUBE3 NFIA CSMD3 KATNAL2 HECW1 SNCAIP AIFM2 PEAR1 C6 BPIFB2 CHIT1 PLXND1 MAPK1 MKX PDYN SLCO6A1 NAV2 SLCO3A1 SLC19A1 CNPY3 SULF1 TCAF1 NLRP11 LGI2 ASTN1 PPARGC1B KCNQ3 LARS1 DNAJA3 LRRFIP1 KIT TP53 MBTPS1 SCIN ASXL1 SUZ12 TMEM231 LRP1B LRP5 FN1 PTPRT DCUN1D3 INS QRICH2 ZNF213 MECR THRAP3 DDHD1 BRAF PRDM16 DAAM2 PRELP MUC5B RCC2 C2 USP11 ZFHX3 B4GALNT3 ATP10D NR2E1 KCNU1 AGXT2 IL20RB ZNF229 ARHGEF19 ITIH2 SFXN2 TNC ILDR1 MAEL KDM2B FLT4 ELF1 MYF5 ARHGEF5 AP1S3 SOS1 UTS2 ELOA2 GTF3A MSR1 NCOA2 FLRT2 USP48 ADAMTS9 SVEP1 NEO1 AURKC KRT19 OPRM1 MYCBP2 ZNF687 ST8SIA2 MEPE LIMA1 WNK2 WEE1 GBP4 NPAS4 HK1 GABBR1 CCKAR ABCA4 SNED1 PLPPR1 EIF4G2 CA2 WRN ANO10 CYP4X1 PHF6 ACSM2A BCAR3 RIMBP3 C1orf105 ZBED4 MEFV CCL20 LCE1B SLC24A3 FLT1 TRIM45 MTCL1 CCDC24 PCDHB12 ARAP2 N4BP1 CFAP54 TCF4 SLC17A7 MYEOV CEBPE RYR3 AKR7A2 CADPS TMEM150C KRTAP26-1 ZNF98 TBC1D9B ALDH16A1 VPS13B NXF2 KIF5C TNNC2 OR8B12 ITGAX FOXG1 SLITRK1 ABCB11 QSOX1 WAC HEATR4 UBP1 ITGAE DCAF8 KANSL1 ZNF275 SPTLC2 SLC9A3 GNB1 GSTCD KRT13 ACSS3 PPP1R9A ZDHHC11 AFDN ADCY5 ANKRD55 SYNE4 GRIA3 LRWD1 CHD7 TSKU AP3S2 PKHD1L1 OR51A7 HCN4 RBM44 MIER2 CBFB CSRNP1 PHLPP1 CHD5 CPNE3 BCOR CCL16 SCN3A KCNT2 PCDHGA9 OR5AS1 CUL9 ZNF467 RBFOX2 FCHSD1 ADCY3 GOLGA8S RBBP4 ARFGEF2 BICDL1 ARHGAP39 HDAC6 ADCY8 SLC7A7 SHANK1 ASB15 ATG4C SLC38A6 MCM10 KCNH5 MGA CRLF1 SEMA6D DYNC2H1 GAS7 TKTL1 ODC1 CMYA5 TUSC3 SLC38A12 NCOA7 KCNA3 RGS7BP DHX32 ESCO2 DAG1 PIK3CB MTA2 BMPER DAB2 BLZF1 NLRP8 NKRF CFLAR AMER2 AMER3 EZH2 SMAD9 VRK3 RPS6KA6 GPX2 MYO5B KRT18 SCN1A PPP4R3A TNFAIP3 SSTR4 CLDN18 ASIC1 SPEN CCDC32 ARHGEF1 CFAP20DC PRP4K KLRK1 ANO3 TTC3 P2RY2 SCML2 NPC1 CELSR2 HTR5A RIPOR1 RP1 DDX23 PSG9 ADGRF4 GNPTAB R3HCC1L ABCA12 KCNK9 SCN4A DLC1 ALG13 SNRNP200 TBC1D31 ADNP TANC2 ZNF502 ZNF195 CEP290 ITPR3 PCDHGA2 U2AF1 CCL21 RSPH3 CYB5R4 SPTB DAGLA GGT1 SUPT20H PRSS3 PTPRN2 ZRSR2 SLC37A2 AP1M1 XKR4 MST1R ARSL DSG2 SAP130 SYNE1 SLCO5A1 ABL1 PCDHA1 ADAM29 DLGAP2 MPL CDH4 TUBGCP6 TBX18 GNGT1 NOTCH2 CNOT6L RIT1 CASP10 GJA8 ABCC11 PLXNA4 PUS1 ATP6V1C1 AP1G2 CXorf58 NEMF CD1B KLHL4 ZNF215 CHN1 RUNX1T1 GPR78 SENP7 GBP1 CBL FLRT1 HSCB AIFM1 SDK2 ZNF197 ZNRD2 OR3A2 BAZ2B PKNOX1 KRIT1 TRIO POU6F2 BOC CEP170 VCAM1 KLHL5 EP400 LOXHD1 AFF4 PABPC3 WSCD1 SCAF8 R3HDM1 HADH DYNLT2 MEGF11 LUZP2 RBM41 CES2 ADSS2 MTMR8 SMG1 TSKS KRT2 C5 CECR2 SH3GL3 RYR1 EGFL8 DESI1 DOCK10 REC114 PCDH1 MRPL24 HYAL4 NF1 ZNF285 ZNF677 OR10W1 CAPRIN2 DCTD KLHL3 BRS3 CYTH1 LAS1L CDK12 ACAT2 TRA2B GPR6 MON2 HSPA4 WIPF1 INKA2 TET1 GXYLT1 SCAND3 SCAND1 KCNC1 RAP1GDS1 CNGA3 PI4KA PRPF8 ETF1 TP53BP1 DOCK8 ADAMTS16 CALB2 MYH4 PLCE1 GALNT17 CUEDC1 OPN5 CNTLN CD320 OR8H2 TPRG1 KRT6A B4GALT3 SECISBP2L ABCG4 BCORL1 DNAI1 PTEN KRT26 DNM2 KRT75 DOCK3 FKBP8 NEURL4 PXK BRINP3 BTD PEG3 SAXO2 MYLK TMCO5A SCEL EN1 GALNT2 PPP1R3A EWSR1 PARP2 EXD1 KLF13 ZNF548 EED PTPN14 MFN1 RAPGEF2 ETNK1 RAB36 SLPI SLC35G3 TFDP3 CORIN PARP14 GREM2 NAA15 GPRC5B TMEM200A ARHGEF28 HSPB7 ASTE1 GATA1 CREBBP DHTKD1 ZNF34 SRRM2 PCDH15 ALOX5 PDE10A LRRC37B SDK1 AK9 DNAJC7 KRT79 LRRC58 OR1J2 ANKRD13A CSH2 BAAT DNAH5 TM9SF4 UPF1 SMOC2 SYT1 KRTAP4-2 PRKCG OIT3 VPS72 MAP6 CLDN11 OTUD7B RIMS1 NOC3L CYBRD1 SLC12A1 LMAN2L IHH GRM3 DCAF1 KRTAP10-7 OBSL1 MAT1A MYH14 COL2A1 SMC5 WSCD2 ADGRB3 GREB1 MAP7D2 SF3A1 SEMA7A RIF1 BNC2 OR4Q3 EHD1 MINPP1 MYH15 GRB10 GIGYF2 ABCF1 MOCOS OXA1L TTLL2 NOTCH3 EDIL3 COL7A1 DCST2 SHQ1 KRT27 HLA-B MPDZ TPPP MPND
